Paper: PMC9516332
Gene lists read by software from the paper's tables and supplementary files (Rummagene). Names were converted to human gene symbols, whatever the organism studied; row order is not kept.

Column: Table_1.xlsx-Blad1-Unnamed_3
Caption: All kinase inhibitors were purchased from commercial vendors (as summarized in **Table S1**)  Click here for additional data file
Genes (10): KIT, RET, EGFR, MAP2K1, CSF1R, BTK, ALK, FLT3, ERBB2, MET
